Paper: PMC6767901
Gene lists read by software from the paper's tables and supplementary files (Rummagene). Names were converted to human gene symbols, whatever the organism studied; row order is not kept.

Column: JIPB-61-817.nxml--Transporter
Genes (5): ATP8A2 CRYGD PMP22 PXN TTR
